Paper: PMC11488723
Source: Rummagene, which extracts columns of genes from supplementary tables. Genes are given as human symbols even where the study used another organism, and not in the table's order.

Column: ppat.1012592.s018.pdf-1-PIK3CG
Genes (15): DNASE1, GSDMA, GSDMB, GSDMC, GSDMD, GSDME, MAP2K1, MAPK1, MAPK3, MMP1, MMP14, MMP2, MMP3, MMP9, PIK3CD

Column: ppat.1012592.s018.pdf-2-MMP7
Genes (20): CD33, CD36, CLEC12A, CLEC4E, CLEC6A, CLEC7A, CLEC9A, ITGAM, ITGB2, MARCO, MMP10, MMP12, MMP15, MMP8, MSR1, TIMP1, TIMP2, TIMP3, TLR2, TLR4

Column: ppat.1012592.s018.pdf-3-SIGLEC1
Genes (17): ACTR2, CD63, CEACAM8, CXCL2, HIF1A, MTOR, PRKAR1A, PRKAR1B, PRKAR2A, PRKAR2B, WAS, WASHC1, WASHC2A, WASHC4, WASHC5, WASL, WIPF1

Column: ppat.1012592.s018.pdf-4-WASHC3
Genes (19): ARF1, ARF3, ARF4, ARF5, ARF6, ARL1, ARL2, ARL3, CDC42, JMY, RAC1, RAC2, RHO, TRIM23, VAMP3, VAV1, VAV2, VAV3, WHAMM

Column: ppat.1012592.s018.pdf-5-ARL4A
Genes (20): ARFRP1, ARL10, ARL11, ARL13A, ARL13B, ARL14, ARL15, ARL16, ARL17A, ARL17B, ARL4C, ARL4D, ARL5A, ARL5B, ARL5C, ARL6, ARL8A, ARL8B, ARL9, SAR1A
